Paper: PMC5357100
Gene lists read by software from the paper's tables and supplementary files (Rummagene). Names were converted to human gene symbols, whatever the organism studied; row order is not kept.

Column: main.nxml--Unnamed_4; main.nxml--Batch
Caption: can result into the disruption of certain vesicles and hence decrease entrapment efficiency. From **Table 4**  %EE of all batches (F1-F9) (n = 3)F1F2F3F4F5F6F7F8F9
Genes (7): ATP5PF, F2, F3, F5, F7, F8, F9
